Paper: PMC8355180
Source: Rummagene, which extracts columns of genes from supplementary tables. Genes are given as human symbols even where the study used another organism, and not in the table's order.

Column: 41598_2021_Article_95733.nxml--Gene
Caption: The common 98 protein-coding, differentially expressed genes on SARS-CoV-**2**  Hub genes involved in SARS-CoV-2 infection of normal human bronchial epithelial cellsAbsolute FCIL6IL1BCXCL8MMP9CXCL1CSF2CCL20ICAM1IL1ACXCL2CSF3SAA1NFKB2PI3TNFAIP3CXCL3CXCL5CXCL6EDN1HBEGFBCL2A1NFKBIZS100A12PLAURBIRC3IL36GLIFSERPINB2SPRR1ASPRR1BIVLDDX58SPRR2AZC3H12AS100A9PDGFBIL7RMAP3K8IKBKEMAFADAM8GBP5
Genes (7): MAB21L4, CSF2, S100A9, PCDH7, MRGPRX3, CXCL14, S100A8

Column: 41598_2021_Article_95733.nxml--Hub_nodes
Genes (42): MMP9, CXCL6, SAA1, IL36G, IL1B, IL7R, SPRR2A, CXCL1, IL1A, IKBKE, CXCL2, S100A9, BIRC3, LIF, CXCL8, CXCL5, PDGFB, NFKB2, SERPINB2, TNFAIP3, IL6, PLAUR, NFKBIZ, CCL20, BCL2A1, S100A12, MAP3K8, HBEGF, CSF3, EDN1, PI3, MAF, ZC3H12A, ADAM8, CXCL3, IVL, CSF2, ICAM1, RIGI, SPRR1B, GBP5, SPRR1A

Column: 41598_2021_95733_MOESM2_ESM.xlsx-Comparative-Analysis-Result-Unnamed_1
Caption: studies with GEO2R analysis results of GSE47962, GSE17400, GSE48575, GSE49840, and GSE71766 (Supplementary Table **S1**)  Supplementary Table S1
Genes (98): IL7R, SPRR1B, SPRR2A, OLFML2A, KRT15, COXFA4L3, SPTLC3, S100A9, LIF, ZNF488, HBEGF, MAFF, CXCL3, BPGM, IL32, TUBA1C, SAA1, CREG2, ZBED2, GULP1, KRT6B, MAB21L4, IKBKE, CDC42EP2, CXCL5, S100A12, IL36G, VNN1, PI3, EDN1, NCCRP1, CXCL1, NANOS1, RND1, VIPR1, MMP9, PCDH7, CXCL2, IL6, MXRA5, CXCL6, CSF3, PROS1, MAP7D2, ICAM1, IRAG2, INHBA, NFKBIZ, PDZK1IP1, BCL2A1, EYA1, NID1, EHD1, MAF, PDGFB, IL1A, PLAUR, PPARGC1A, SPRR2D, RHCG, SPRY4, MRGPRX3, MYLK, GBP5, CCL20, TGM1, SERPINB1, TNFAIP3, TLCD1, IVL, SPRR1A, SAA2, ADAM8, TMT1A, CXCL8, SERPINB2, CORO1A, TSC22D3, IFITM10, PDK4, VAV3, SPRR2E, CXCL14, NFKB2, C1QTNF1, S100A8, SLC6A14, CSF2, PGLYRP4, MX2, GPNMB, IL1B, ZC3H12A, SMTN, RIGI, MAP3K8, BIRC3, TNIP1
